Paper: PMC10213256
Gene lists read by software from the paper's tables and supplementary files (Rummagene). Names were converted to human gene symbols, whatever the organism studied; row order is not kept.

Column: fonc-13-1168772.nxml--Gene
Caption: 60°C; and step 3, dissociation, following the manufacturer’s protocol. Primer sequences are listed in **Table 1**  Primer sequences for PCRSPP1MYLKMYL9MYH11CALD1ACTA2CNN1GAPDH
Genes (8): MYLK, MYH11, MYL9, CALD1, CNN1, SPP1, GAPDH, ACTA2
